Paper: PMC11858088
Source: Rummagene, which extracts columns of genes from supplementary tables. Genes are given as human symbols even where the study used another organism, and not in the table's order.

Column: nutrients-17-00627.nxml-Table_2-Target
Genes (5): AKT1, IL6, PTGS2, TNF, MMP9
